Paper: PMC7227447
Gene lists read by software from the paper's tables and supplementary files (Rummagene). Names were converted to human gene symbols, whatever the organism studied; row order is not kept.

Column: fcell-08-00302.nxml--Gene
Caption: mRNA relative expressions were normalized to control groups. All primer sequences were shown in **Table 1**  Primer sequences for qRT-PCRCx43Nrf2HO-1NQO1SOD2IL-6IL-10TNFαGAPDH
Genes (6): GAPDH, HMOX1, IL10, IL6, NQO1, SOD2
